Paper: PMC8222381 (part 1 of 2)
Source: Rummagene, which extracts columns of genes from supplementary tables. Genes are given as human symbols even where the study used another organism, and not in the table's order.

Column: 41467_2021_23995_MOESM4_ESM.xlsx-Supplementary_Data_1-Unnamed_1
Caption: Supplementary Data 1–10
Genes (66): H1-1 NLRP7 BCL2L10 DPPA3 NLRP5 RSPO2 ARMC2 NLRP4 GRTP1 ZP4 NLRP13 DUSP19 SLC12A5 GDF9 DMRTB1 SOHLH2 ZC2HC1B BTG4 PDE8B DCAF4L1 GPR37 ZP2 SLC7A9 MOS TMEM163 NLRP11 DPPA5 ETNPPL RADIL PCP4L1 UNC13C MAEL FIGLA TDRD6 IGSF11 OOSP2 HSF2BP ACTL8 RIIAD1 H1-8 DAW1 OOEP C6orf52 CARMIL1 DDX4 OTX2 TCL1A STAG3 POMZP3 C1orf210 PRR15 LHX8 FOXR1 BMP15 FAM81B KHDC3L DAZL DDX43 DEPDC7 CFAP96 PRR23E ZP1 DCDC2 EZHIP ZAR1 SVOPL

Column: 41467_2021_23995_MOESM4_ESM.xlsx-Supplementary_Data_1-Unnamed_2
Caption: Supplementary Data 1–10
Genes (56): SPZ1 ODF1 CT83 RNASE11 RNF148 C11orf65 ADAD1 PIP TMCO2 KLHL10 CCDC110 KIF2B CCDC196 TNP1 TPTE TCP11 COX8C SPATA18 SPATA22 PRM1 FAM81B ZPBP2 ACSBG2 CCDC54 GALNTL5 DYNLRB2 GSG1 IQUB IL13RA2 PLCZ1 CCDC83 XKR7 HMGB4 BOD1L2 DDI1 TMEM31 ASB17 PRM2 CCDC7 TTC29 CRISP2 ANKRD7 RGS22 PGK2 RNF133 ZPBP SEMG1 PDCL2 ZXDA CAPZA3 SEMG2 ZC3H11D SMCP TMCO5A FAM217A CABS1

Column: 41467_2021_23995_MOESM4_ESM.xlsx-Supplementary_Data_1-Unnamed_3
Caption: Supplementary Data 1–10
Genes (64): SFRP2 RAB17 CNMD TRIM71 OLFML3 ERVH48-1 EDNRB CLDN7 DPPA5 ACTA1 GAL APELA CER1 H3-3A COL9A3 NMRK2 TUNAR CLDN6 ZIC2 LIN28B DPPA4 PODXL ZFP42 KRT18 LIN28A NTS DNMT3B NANOG PIMREG TUBB2B ZSCAN10 TCF7L1 TEAD4 LEFTY1 COBL SALL2 MAL2 AASS UTF1 LEFTY2 GDF3 ESRP1 NODAL L1TD1 CRABP1 HSPA2 LRRN1 DMKN RASL11B ZIC3 SLC7A3 RBPMS2 GAP43 FOXH1 NMU USP44 TENT5B SCGB3A2 CABYR TCEAL2 POU5F1B GLDC SEMA6A EPCAM

Column: 41467_2021_23995_MOESM4_ESM.xlsx-Supplementary_Data_1-Unnamed_4
Caption: Supplementary Data 1–10
Genes (66): DNMT3B CXCL5 OLFML3 RBPMS2 LIN28B RAB25 NANOG NAP1L3 MAL2 TET1 FGF13 LEFTY2 GAL PTPRZ1 CHRDL1 SCG3 ZIC3 GLDC DPPA4 LIN28A PROM1 L1TD1 USP44 TMEM178A AASS THY1 TENT5B DSG2 NLRP2 MICAL2 CALB1 UNC5D EPCAM PKIB ZSCAN10 NLGN4X ZIC2 ERVH48-1 FREM2 ESRP1 GPC4 LEFTY1 ACTA1 SLC7A3 GABRA5 KDR NTS SFRP1 CRABP1 FZD7 APELA SFRP2 SOX2 TMSB15A ZFP42 PODXL PLP1 CLDN6 CNMD VASH2 TRIM71 ANOS1 SALL2 POU5F1B NMRK2 LRRN1

Column: 41467_2021_23995_MOESM4_ESM.xlsx-Supplementary_Data_1-Unnamed_5
Caption: Supplementary Data 1–10
Genes (65): SCG3 ZIC2 FZD5 TET1 ID1 EPCAM FOXH1 TERF1 SLC7A3 TOX3 GULP1 FZD7 PTPRZ1 ZSCAN10 PLP1 NMU L1TD1 ACTA1 CD24 CXADR EDNRB TRIM71 TUBB2B TMEFF1 FAM169A CNMD IGF2BP3 LEFTY1 KCNN2 IDO1 TMSB15A OTX2 PCDH8 SYT6 LIN28A NLGN4X DPPA4 RHPN2 MICAL2 TENT5B LEFTY2 CLDN6 MAL2 APELA ZFP42 NLRP2 PODXL SALL2 HSPA2 DNMT3B POU5F1B LRRN1 SALL4 LIN28B USP44 DCLK1 SALL1 GAL ESRP1 FREM2 VASH2 NANOG CER1 AASS ZIC3

Column: 41467_2021_23995_MOESM4_ESM.xlsx-Supplementary_Data_1-Unnamed_6
Caption: Supplementary Data 1–10
Genes (73): BMP2 CGNL1 BMP4 RBPMS2 RGS13 PLA2G2A SHISA6 CYP26A1 WNT5A CER1 KDR ANKRD1 ERVH48-1 MSX1 IRX3 NES GRP FBN2 LGR5 ANGPT2 LIN28A PRTG GATA6 SLC7A3 ACTC1 GPR37 MDK LDB2 L1TD1 HAS2 HS3ST3A1 HAND1 FREM2 ZIC3 APLNR VANGL2 TET1 KRT19 NID2 NTS FOXF1 COLEC12 BMPER NPY1R TMEM88 PLPPR5 LIPG HAPLN1 DOK4 MSX2 FAM89A EOMES LUM IGDCC3 PITX2 ISL1 ADAMTS3 SALL1 IGDCC4 PKIB PCDH17 FGF19 HEPH TMSB15A LHX1 CDH11 RGS5 BAMBI UGT2B28 LIN28B ALPK2 SERPINE2 LHX8

Column: 41467_2021_23995_MOESM4_ESM.xlsx-Supplementary_Data_1-Unnamed_7
Caption: Supplementary Data 1–10
Genes (75): PEG10 HES5 DACH1 MEIS2 NNAT CRABP1 SFRP2 INSM1 FABP7 TMEFF1 SIX3 TUBB2B SALL1 SOX3 MAP2 TMSB15A NR2E1 OTX2 APOA1 ZNF423 LIN28A CTNNA2 FGF13 MAB21L1 SFRP1 PTPRZ1 LIX1 SKIDA1 GPM6B COL2A1 DNER EFNA5 FGFBP3 FOXG1 APOA2 LRP2 IL17RD TYRP1 GPM6A TOX3 PAX6 SOX9 TTYH1 DLX1 DLK1 LHX2 HS6ST2 DLL1 SST SOX11 CAPN6 FZD3 MAMDC2 ZIC2 LRRN1 FLRT3 FRZB AFP PEG3 RGS5 TMEM178A GLI3 STMN2 DCX LIN28B PRTG PCDH19 TCEAL7 PLP1 EMX2 SHISA2 FZD5 ID4 ACTC1 TMEM255A

Column: 41467_2021_23995_MOESM4_ESM.xlsx-Supplementary_Data_1-Unnamed_8
Caption: Supplementary Data 1–10
Genes (76): PTN RELN MAB21L1 DCX UNC5D GPM6A FRZB GPR37 KANK4 PCDH8 TRIM71 OTX2 PCDHB10 LIN28A COL2A1 PCDH17 PRTG ADGRL3 LRRN1 HAPLN1 LIN28B BHMT SOX11 IL17RD ZIC2 EMX2 CFAP263 IGDCC4 DLK1 FOXG1 ZNF462 EFNB2 TYRP1 CTNNA2 SKIDA1 GLI3 TMSB15A MAP2 FZD5 SFRP2 IRX1 DACH1 DCT FZD3 TMEM178A LGI1 PAX6 FREM2 TCEAL7 CRISPLD1 PEG3 PRSS35 ROBO1 PCDHB5 ISL1 SHISA2 PLP1 TUBB2B HS6ST2 TCEAL2 GABRP SIX3 LIX1 PMEL HEY1 EFNA5 LHX2 PNMA8A NELL2 EGFL6 MEIS2 PTPRZ1 FIGN FLRT3 TOX3 MAMDC2

Column: 41467_2021_23995_MOESM4_ESM.xlsx-Supplementary_Data_1-Unnamed_9
Caption: Supplementary Data 1–10
Genes (73): PLP1 PTN SOX11 FZD5 AFP TOX3 KANK4 SALL4 EGFL6 TRIM71 ADGRL3 PMEL PTPRZ1 LRP2 ILDR2 SIX3 ZIC2 MAP2 LIN28B TUBB2B TCEAL2 CFAP263 ATP1A2 DLL1 NELL2 FREM2 IGDCC4 NR2F1 PAX6 SFRP1 SALL1 HEPH SHISA2 SALL2 FLRT3 COL2A1 HES5 LIN28A ZNF462 DACH1 IL17RD FOXG1 ROBO1 LRP4 SFRP2 FZD3 PAMR1 DCX CTNNA2 ZNF521 FIGN PRTG TMSB15A PCDHB5 FRZB MEIS2 TPBG GABRP LHX2 DLK1 EFNA5 EMX2 HS6ST2 SKIDA1 OTX2 LIX1 HAND1 GPC3 PGAP1 FGB HAPLN1 PCDH8 ZNF423

Column: 41467_2021_23995_MOESM4_ESM.xlsx-Supplementary_Data_1-Unnamed_10
Caption: Supplementary Data 1–10
Genes (74): NDP GAP43 MAP2 SCG2 INSM1 CLU GPM6A SOX9 ANOS1 SCN1A NXPH1 TENM4 GPM6B CPLX1 SLCO1C1 ELMOD1 GRIA2 APCDD1 FXYD6 SYTL2 CFI POU3F2 PCDH8 PTN ADGRG1 AMPH CRISPLD1 TTYH1 C2orf80 GABBR2 NCKAP5 BEX1 PDE8B HS6ST2 RHPN2 IRX1 PLPPR4 CORO2B SPARCL1 PCSK1N GALNT17 SYNM RALYL SALL1 ASCL1 TMEM255A TRIM9 SLC47A2 A2M SLN BAALC IGDCC4 TMEM178A STMN4 FGFBP3 FABP7 JAM2 GFAP MTTP RPE65 CRABP1 KCNIP4 PCDHB10 PMP2 SCRG1 PTPRZ1 CTNND2 PNMA2 S100B CHL1 BCHE BBOX1 DCX LHFPL3

Column: 41467_2021_23995_MOESM4_ESM.xlsx-Supplementary_Data_1-Unnamed_11
Caption: Supplementary Data 1–10
Genes (74): GPM6B MYO5B UBE2QL1 ARX PRKACA CHL1 SCN1A A2M RPE65 CLU BAALC IGFBPL1 FABP7 SOX8 SLC32A1 NCAN CNGA3 SYNM GFAP GRIA2 ASCL1 MAP2 TMEM178A LRRTM2 LHFPL3 PCDHB16 PCDHB10 DCX FREM2 LHX2 CORO2B FXYD6 GPR88 PCDHB5 SNTG1 DNER PTN GPM6A SOX9 FGFBP3 DPP10 INSM1 SCG2 IGSF11 C3orf70 DLX2 IGDCC4 SOX11 SCRG1 LRRC3B PTPRZ1 TMEM255A FOXG1 BCHE BBOX1 DCT DLK1 TRIM9 SALL1 SFRP4 TCEAL7 CFI TMSB15A BEX1 GAP43 PMP2 SLC10A4 PEG10 ADAMTS3 DLX1 NXPH1 AMER2 SYNPR S100B

Column: 41467_2021_23995_MOESM4_ESM.xlsx-Supplementary_Data_1-Unnamed_12
Caption: Supplementary Data 1–10
Genes (76): FOXD1 PRSS12 COL1A2 CLMP SYNC COL3A1 LUM NNMT CCDC80 COL4A2 MMP1 MAP1B F2RL2 SCN9A CNTN3 KDELR3 CEMIP FBLN5 RCAN1 IGFBP3 CTHRC1 FAP SPON2 SERPINB7 CAV1 AGTR1 BDKRB1 DDR2 MMP3 TAGLN COL4A1 TGFB1I1 RGS4 BDNF FRMD6 COL6A3 HS3ST3A1 MRGPRF SERPINH1 KCNK2 COL6A2 PRRX1 COL8A1 LOX INHBA EDIL3 COL5A2 SLC38A4 CNN1 MYL9 GLT8D2 COL12A1 FGF5 MGARP FOXF1 PALLD OXTR OSMR NEXN PCOLCE LRRC17 FBN1 ACTG2 COL1A1 SNAI2 ARSJ HOXC6 WNT5A SERPINE1 COL5A1 VEGFC POSTN LOXL1 GREM1 TRHDE KCNE4

Column: 41467_2021_23995_MOESM4_ESM.xlsx-Supplementary_Data_1-Unnamed_13
Caption: Supplementary Data 1–10
Genes (76): KCNK2 COL6A3 SYNC COL3A1 CXCL12 CHSY3 CLMP FOXD1 F2RL2 COL1A2 PRRX1 KDELR3 LOX CTHRC1 ALPK2 WNT5A MAP1B CEMIP HAPLN1 COL1A1 GLT8D2 PLPPR4 SCRG1 LOXL1 PENK TGFB1I1 TMEM119 EPHA5 POSTN HHIP DDR2 PCOLCE MYL9 STC2 CCDC80 COL5A2 COL6A2 COL8A1 ACTG2 NTN4 IGFBP3 MYOCD KCNE4 LUM SNAI2 PRR16 BGN ITGBL1 NRK TAGLN CA12 ADAMTS1 MEOX2 RGS4 COL12A1 MFAP5 SIX1 TMEM200A TWIST1 INHBA NID2 TCEAL7 GREM1 PRSS35 HOXC6 EPS8 MAB21L2 COL5A1 DKK2 SCARA3 SPOCK1 CNN1 FBN1 AGTR1 VEGFC CRYAB

Column: 41467_2021_23995_MOESM4_ESM.xlsx-Supplementary_Data_1-Unnamed_14
Caption: Supplementary Data 1–10
Genes (76): PRSS12 CCL2 FBN1 SELENOM GREM1 MOXD1 CTHRC1 GLT8D2 FOXF2 ENPP2 PSG5 IGFBP6 SIM1 SERPINB7 COL15A1 NNMT THBS1 KRT34 DKK1 MMP3 F2RL2 NID2 FBLN1 TWIST2 LOXL1 FBLN5 MRGPRF FHL1 COL6A3 ASS1 PSG6 COL12A1 WNT5A CNTN3 ASB5 BICC1 MAB21L1 SULF1 ALDH1A1 TMEM119 TNFRSF11B LOX TRHDE COL1A2 MYL9 LUM APCDD1 COL3A1 IGFBP3 C1S TWIST1 VGLL3 OXTR CNN1 COL5A2 FAP NTN4 PLPPR4 TCIM TIMP3 ADAMTS1 KDELR3 COL1A1 PCOLCE COLEC12 MXRA5 MKX CHN1 CDC42EP5 DCN WFDC1 OSR2 MMP1 CEMIP KRTAP1-5 HSPA2

Column: 41467_2021_23995_MOESM4_ESM.xlsx-Supplementary_Data_1-Unnamed_15
Caption: Supplementary Data 1–10
Genes (76): GREM1 NNMT THBS2 BICC1 ASPN CTHRC1 COL12A1 IGFBP3 COL1A1 KCNK2 COMP STMN2 CTSK SULF1 INHBA LUM CEMIP HOXC6 ZFPM2 FAP IL13RA2 ISLR C1S F2RL2 ITGBL1 IL6 COL3A1 RSPO3 ADAMTS5 DACT1 OXTR KCNE4 COX7A1 XG SCG2 LIMCH1 GREM2 HTRA1 LOX TMEM119 MAB21L1 COL1A2 CPE CRYAB DCN PSG5 C11orf96 CNTN3 RDH10 FBLN5 FNDC1 IGFBP6 HSD17B6 MMP3 CRLF1 SFRP2 DKK1 MGP MFAP5 FBLN2 POSTN INMT MXRA5 DEPTOR COL15A1 ADGRD1 VGLL3 HTR2B SFRP4 CLIC3 TMEM200A SYNPO2 COL6A3 TWIST2 TWIST1 TNFRSF11B

Column: 41467_2021_23995_MOESM4_ESM.xlsx-Supplementary_Data_1-Unnamed_16
Caption: Supplementary Data 1–10
Genes (71): SFRP1 IGFBP6 CCDC80 F2RL2 COLEC12 GALNT5 LXN C1R GALNT15 OSR2 PCOLCE SCARA3 LRRTM2 CXCL12 OGN HSPB6 PCOLCE2 DKK2 ITGBL1 BICC1 FOXF1 DOK5 RARRES1 CLEC3B OLFML1 COL14A1 COL6A3 ADAMTS1 SERPINF1 LDB2 GPC6 PRSS12 GLT8D2 FAP DDR2 COL12A1 SLC14A1 FBLN1 STEAP1 FOXD1 FOXF2 LUM COL3A1 MFAP4 POSTN PPP1R3C LPAR1 COL6A2 SRPX CLCA2 CLU LRIG3 FBN1 TENM4 LRRN4CL SNAP25 LRRC17 ADIRF MATN2 DCN NID2 C1S RNF175 ISLR PLPP3 HOXA5 GUCY1B1 ASPN ALDH1A3 LOXL1 TDO2

Column: 41467_2021_23995_MOESM4_ESM.xlsx-Supplementary_Data_1-Unnamed_17
Caption: Supplementary Data 1–10
Genes (77): COL15A1 NNMT POSTN AKR1C2 IGFBP4 HAPLN1 GPC6 TPD52L1 COL6A2 GREM1 PTX3 ADH1B FAP CXCL6 ACAN LOX THBS2 CCN6 VCAM1 MEOX2 OSMR CLEC3B COL6A1 TM4SF1 RBP4 NRN1 STEAP1 SYNC PRRX1 MMP3 OGN PLPP3 HOXC6 NID2 IL6 ENPP2 COL1A1 COL1A2 PENK CRYAB SULF1 C1S POPDC3 C1R TNFRSF11B FBN1 MGP COL3A1 CXCL12 LUM ISLR SNAI2 PCOLCE ADAMTS1 CEMIP IL26 TNFAIP6 LOXL1 ADAMTS5 KDELR3 EFEMP1 COL12A1 CHI3L1 MXRA5 DCN IL13RA2 NPR3 PTGFR APCDD1 CCL2 AOX1 CCDC80 GLT8D2 IGFBP3 ASS1 SCRG1 COL6A3

Column: 41467_2021_23995_MOESM4_ESM.xlsx-Supplementary_Data_1-Unnamed_18
Caption: Supplementary Data 1–10
Genes (73): TIMP3 COL6A3 ISLR NREP CDH13 SULF1 ADAMTS1 ECM2 KRTAP1-5 HSD17B6 MAMDC2 COL3A1 COL5A1 IRX3 PPP1R3C ADAMTS5 DCN FNDC1 NPR3 GREM1 JCAD PLSCR4 CCN2 CEMIP HMCN1 COL1A2 PTX3 COL11A1 KCNE4 HOXC6 TMEM47 COL21A1 COL1A1 THBS1 NTN4 FLG OXTR LUM DACT1 CDH11 TMEM200A EFEMP1 POSTN ITIH5 TNFRSF11B COL15A1 PPIC MFAP5 VCAM1 LTBP2 ALPK2 FST FAP STC2 DEPTOR COMP COL5A2 C1S IL26 CFH TM4SF20 THBS2 LOX FRMD6 PRSS23 LURAP1L ITGBL1 SPATA18 KRT14 INHBA BGN VGLL3 CCDC80

Column: 41467_2021_23995_MOESM4_ESM.xlsx-Supplementary_Data_1-Unnamed_19
Caption: Supplementary Data 1–10
Genes (74): THRSP GHR RBP4 DDR2 PCK1 CIDEC FHL1 SRPX G0S2 LEPR ATP1A2 GPAM ITGBL1 MME SRPX2 DGAT2 COMP NPR3 AKR1C2 ABCD2 MRAP LPL CXCL12 SPARCL1 PPARG NNMT MYL9 HP FABP4 NRCAM ACACB CRYAB CHRDL1 LGALS12 NRN1 COL3A1 SCD AOC3 COL12A1 SLC19A3 NR1H3 SLC7A10 HSD11B1 STEAP1 OLFML3 COL6A3 TF KLB RASD1 PLIN4 ACVR1C ANGPT1 ADIPOQ C6 ME1 LBP ADIRF SERPINF1 TIMP4 SPON1 VCAM1 ASS1 AZGP1 DCN ADH1B CHI3L2 PALMD SNAI2 EPHX1 APOB BBOX1 AOC2 PLIN1 FMO3

Column: 41467_2021_23995_MOESM4_ESM.xlsx-Supplementary_Data_1-Unnamed_20
Caption: Supplementary Data 1–10
Genes (78): COL4A1 COL6A3 CAVIN2 MMRN1 TFPI2 HHIP ECSCR EFEMP1 ADGRL4 EMCN CLIC3 ESM1 MPZL2 PLAT CCN2 PLK2 HSPG2 VWF KDR FAM124B SULT1B1 EPAS1 COL8A1 BMP4 CCL2 BMX OXTR KDELR3 COL4A2 ADGRF5 PECAM1 LOX EDN1 DKK1 IGFBP3 TM4SF1 COL1A2 LTBP2 CAV1 MTUS1 DEPP1 PALMD ANGPT2 TIE1 PLSCR4 MYCT1 NFIB SOX17 CTHRC1 ESAM MGP TM4SF18 ROBO4 SOX7 CDH5 RHOJ COL1A1 CRIM1 MMP1 GNG11 PTX3 RNASE1 SRPX NTN4 COX7A1 SERPINE1 MCAM CLEC14A IFI27 THBS1 RGS4 CLDN5 PROCR LYVE1 POSTN TNFSF4 PTPRB MMRN2

Column: 41467_2021_23995_MOESM4_ESM.xlsx-Supplementary_Data_1-Unnamed_21
Caption: Supplementary Data 1–10
Genes (77): MMRN1 LAMA4 TIE1 ADGRF5 HHIP MMRN2 RGS5 FAM124B FAM43A CLEC14A THBS1 LIPG BMX TGM2 NTN4 EMCN GASK1B HSPG2 NFIB KDR PTX3 CCL2 BMP4 SUSD5 MMP1 ESM1 CAV1 RHOJ ROBO4 ALDH1A1 LAMB1 SPOCK1 ADGRL4 VWF PROCR ANKRD1 COL4A1 CCN2 TCIM CAVIN2 DNAJB4 CRIM1 PLSCR4 CYTH1 COL4A2 TM4SF18 BGN GLCE EFEMP1 PTPRB CDH13 SRPX2 TFPI ANGPT2 CDH5 MYCT1 CALCRL DEPP1 TFPI2 EDN1 PALMD MCTP1 PECAM1 TNFSF4 SOX7 MTUS1 DKK1 MCAM ESAM RNASE1 SRPX TM4SF1 SERPINE1 IL33 GNG11 MGP ECSCR

Column: 41467_2021_23995_MOESM4_ESM.xlsx-Supplementary_Data_1-Unnamed_22
Caption: Supplementary Data 1–10
Genes (75): IRF6 MMP10 C1orf116 CXCL5 CXCL3 CLDN7 SERPINB2 S100A7 C19orf33 COL17A1 KRT6A SPRR1A ZNF750 UPK1B GRHL3 SPRR2B AREG LCN2 CST6 IL1A GPR87 RARRES1 SDC1 LIPG DSG2 IFNK COXFA4L3 FGFBP1 KRT19 IVL FXYD3 F3 SERPINB5 SPRR1B PPL GPRC5A IFI27 KLK10 SLPI CLDN1 CXCL6 ADGRF1 SCEL MALL KRT17 LAMC2 ALDH1A3 EHF MPZL2 SPRR3 CLTRN CDH3 KRT5 MAL2 KRT23 ITGB6 ADIRF CRCT1 LAMB3 RAB25 PTHLH S100P GJB2 IFIT1 SLC6A14 ZBED2 KRT14 SFN KRT13 S100A2 RHCG KRT8 AGR2 GJB6 KRT6B

Column: 41467_2021_23995_MOESM4_ESM.xlsx-Supplementary_Data_1-Unnamed_23
Caption: Supplementary Data 1–10
Genes (75): RNF128 TMPRSS4 SDC1 CEACAM6 MALL KRT5 KLK10 GPRC5A CXCL17 KRT4 ALDH3A1 KRT24 LYPD3 RHCG COXFA4L2 EHF SFN CLCA4 C19orf33 KRT6B SPRR1A SOX7 PTHLH CLCA2 PSCA LAMB3 UPK1B SPRR3 AKR1B10 S100P KRT6A ST6GALNAC1 ZNF750 FXYD3 LAMC2 KRT14 SCGB1A1 GPR87 SPRR1B KLF5 FGFBP1 PPL LCN2 S100A2 COL17A1 RAB25 AQP3 C1orf116 SLC6A14 KRT19 SCEL KRT17 KRT15 S100A14 PI3 SLC44A4 KRT13 FUT3 MAL2 SERPINB5 GABRP SPRR2B LY6D AGR2 GJB2 CLDN7 SERPINB4 CEACAM5 SERPINB3 IL20RB ALDH1A3 SLPI ADIRF SERPINB2 IRF6

Column: 41467_2021_23995_MOESM4_ESM.xlsx-Supplementary_Data_1-Unnamed_24
Caption: Supplementary Data 1–10
Genes (75): ADH1A PON3 ORM1 ITIH2 APOB CPB2 AKR1C4 F9 APOC3 HAO1 PDZK1 BHMT VTN FABP1 AHSG AKR1D1 ITIH3 SERPIND1 ADH1B CYP2C8 C9 DPYS UGT2B4 AZGP1 HPD SLC2A2 UGT2A3 CYP3A5 CYP7A1 APOA1 SLC10A1 SERPINA3 HP BHMT2 ABCG5 KNG1 APOA2 TDO2 ADH1C LEAP2 CYP2C9 ETNPPL HRG RBP4 SERPINC1 ACSM2A UGT2B28 LGALS4 MTTP GC ACMSD CYP2C18 TF ACOT12 CYP8B1 SULT2A1 ALDH8A1 DIO1 PON1 CYP2E1 ALB APCS FGG FGB UGT2B15 AMBP HSD17B6 HPR BAAT SLC22A1 SAA4 APOH CFHR2 TTR TM4SF4

Column: 41467_2021_23995_MOESM4_ESM.xlsx-Supplementary_Data_1-Unnamed_25
Caption: Supplementary Data 1–10
Genes (65): CRHBP FABP4 NR4A2 MARS2 MYB SPTA1 SLC22A16 C1QB IGLL1 DENND4B RNASE3 ANGPT1 PCDH9 COL24A1 RGS1 DPY19L2 TMA16 EGR3 CXCL3 ANKRD36B CA1 SPINK2 C11orf96 ELANE ANKRD36 HMGN5 PPBP XK CPA3 MS4A3 C1QTNF4 AREG MAFF HPGDS HBB DEPTOR SMIM24 FUT1 CD69 VPREB3 RNASE2 FLT3 ZNF711 NIT1 MMRN1 GUCY1A1 PRG2 ELOVL7 PF4 CLC DNTT CTSG SPARCL1 SLC27A2 NPR3 EREG HBD P2RY14 VCAM1 VPREB1 IL1B NPW MPO TRIM73 CCL8

Column: 41467_2021_23995_MOESM4_ESM.xlsx-Supplementary_Data_1-Unnamed_26
Caption: Supplementary Data 1–10
Genes (69): SAMD13 HSF5 ANGPT1 MPO AREG SPINK2 PROK2 IL12RB2 TNFSF4 IGLL1 CLC C1QTNF4 GUCY1B1 CDCA7 CYTL1 GFI1B CHRDL1 GUCY1A1 CPA3 HENMT1 MS4A3 GNA15 RNASE3 SLC27A2 FCER1A CTSW NOG MYB ELANE HBB HBD HEMGN KIT RGL4 PRTN3 TPSB2 SMIM24 KLF1 NFE2 C9orf43 ATP8B4 NCOA7 HPGDS CTSG DNTT CRHBP TMEM163 AZU1 PRG2 BAALC PROM1 NPR3 DEPTOR ACSM3 CST7 FLT3 SVOPL ICAM4 SERPINB10 RNASE2 MATN1 HLF EPX GCSAML EREG IL1B CPXM1 DYNLT5 SLC22A16

Column: 41467_2021_23995_MOESM4_ESM.xlsx-Supplementary_Data_1-Unnamed_27
Caption: Supplementary Data 1–10
Genes (71): SLC22A16 RETN CTSW RNASE2 PLD4 CST7 TNFSF4 F13A1 NT5C2 ELANE SPINK2 MYB SMIM24 AZU1 HENMT1 C9orf43 CPA3 PIWIL4 CYTL1 PROM1 RGL4 FCER1A HGF KCNE5 CTSG KIT BAALC CCL23 JCHAIN NFE2 PROK2 IGLL1 SERPINB10 EREG CDCA7 DACH1 FLT3 MPO CLEC11A PRG2 LYZ BLNK PRSS21 DEPTOR PRTN3 RNASE3 UHRF1 CEBPA CACNA2D3 STAR CFD C1QTNF4 CD38 TRH IRF8 DNTT HPGDS MS4A3 AIF1 KBTBD11 CPXM1 PLAC8 NOG DCANP1 AREG VPREB1 SVOPL CLDN10 CLC ATP8B4 SPNS3

Column: 41467_2021_23995_MOESM4_ESM.xlsx-Supplementary_Data_1-Unnamed_28
Caption: Supplementary Data 1–10
Genes (73): SLC22A16 HBD CYP2E1 XK POLE2 EPB42 IL1B SLC27A2 HBB EPDR1 GATA1 SVOPL FAM89A GBGT1 RYR3 ICAM4 ST6GAL2 PIP5K1B ATP7B CDH1 RHAG DNAJC6 ANKLE1 ELANE KLF1 AZU1 CTSG MPO HOOK1 TAFA2 RFESD DPY19L2 PRTN3 KCNH2 DHRS11 MYB FCER1A ALDH1A1 FECH MLC1 CPA3 AKR1C3 APOBEC3B PRG2 NMU NMNAT3 GMPR CYTL1 SLC10A4 CA1 IL7 NCOA7 CNRIP1 NFE2 CD36 ST6GALNAC1 PRKAR2B IGLL1 ASB9 HMGN5 SPTA1 AHSP CSF2RB TLCD4 SLC25A21 GRTP1 ADAMTS3 KIT EREG EPCAM TRIM58 ITGA2B GFI1B

Column: 41467_2021_23995_MOESM4_ESM.xlsx-Supplementary_Data_1-Unnamed_29
Caption: Supplementary Data 1–10
Genes (73): CD36 HBD H1-3 KEL APOBEC3B HMBS TPSB2 SPTA1 NMNAT3 H1-5 TLCD4 POLE2 WNK3 SLC10A4 SLC27A2 SLC43A3 HBQ1 HBB ATP7B TRIM58 ANK1 RHAG MYB PRKAR2B GATA1 MPP1 CPOX NFIA DNAJC6 HPGDS PKLR UBAC1 CNRIP1 CENPF CA2 GSTM3 MUC1 AHSP SLC40A1 GAD1 SLC25A21 FECH HEMGN TPSAB1 ACKR1 CLIC2 CA1 ALDH1A1 LXN ICAM4 GMPR ALAS2 RFESD NFE2 FKBP5 PNMT ADAMTS3 CYTL1 XK FAM124B GFI1B KLF1 HMGN5 TFR2 ANKLE1 AKR1C3 KCNH2 EPB42 PIP5K1B KIT ERFE EPDR1 MCM4

Column: 41467_2021_23995_MOESM4_ESM.xlsx-Supplementary_Data_1-Unnamed_30
Caption: Supplementary Data 1–10
Genes (73): ANKLE1 MUC1 AKR1C3 RFESD HMGN5 CPOX NFE2 RHD HBQ1 REPS2 SLC43A3 ALAS2 HBB ALDH1A1 CNRIP1 XK CDH1 KLF1 HBD SLC4A1 CA2 WNK3 LEPR TRIM58 NFIA HMBS UBAC1 TFRC BSPRY KCNH2 H1-3 CLIC2 RCL1 RHAG ERFE EPB42 CD36 MINPP1 PRKAR2B NMNAT3 MPP1 ATP7B TUBG2 ACKR1 MCM4 KEL AHSP LXN POLE2 FECH GYPA GYPB DNAJC6 KIT CYTL1 APOBEC3B PKLR GAD1 MYB ERMAP TLCD4 CCNE1 ANK1 GSTM3 HEMGN GATA1 CA1 PIP5K1B SPTA1 SLC25A21 EPDR1 GFI1B FKBP5
